Paper: PMC12604456
Gene lists read by software from the paper's tables and supplementary files (Rummagene). Names were converted to human gene symbols, whatever the organism studied; row order is not kept.

Column: JOR-43-2152.nxml-Table_1-Gene
Genes (19): HSPD1, CAT, HNRNPK, CAP1, EHD2, CKAP4, P4HA1, PDIA3, PKM, VIM, WARS1, PDLIM5, TUBB, CAVIN1, P4HB, WDR1, CCT8, CALD1, CALR
